Paper: PMC8910135
Source: Rummagene, which extracts columns of genes from supplementary tables. Genes are given as human symbols even where the study used another organism, and not in the table's order.

Column: ijms-23-02551.nxml--Altered_Gene
Caption: recombination, alteration of the structure and/or expression of genes in which TEs are involved (**Table 2**)  Examples of non-cancerous diseases related to TE insertionCOL4A3FOXF1FGFR2FASOPA1CYBBRPS6KA3DMDa-GALALDLRUBE2TFKTNF8F9IDSAPOBCASRCD58NF1MID1OATPDHXHEXBGUSBHBBVHLTAF1RP2
Genes (27): UBE2T OPA1 RPS6KA3 FGFR2 PDHX HBB FKTN CD58 COL4A3 APOB F9 NF1 CASR FAS FOXF1 OAT GUSB F8 CYBB VHL RP2 LDLR HEXB MID1 DMD IDS TAF1
